Paper: PMC8607722 (part 2 of 20)
Source: Rummagene, which extracts columns of genes from supplementary tables. Genes are given as human symbols even where the study used another organism, and not in the table's order.

Column: 40246_2021_368_MOESM3_ESM.xlsx-DE-ACC-Unnamed_3
Caption: We have used single-cell RNAseq data from **3**  Additional file 3. Supplementary Tables - 4, 10, 13, 14, 17, 18, 19
Genes (773): AAK1, AASS, ABAT, ABCA5, ABLIM1, ACSL6, ACTN1, ACTN2, ADAM23, ADARB2, ADCY2, ADCY8, ADCYAP1R1, ADGRB3, ADGRG6, ADGRL2, ADGRV1, AFAP1, AFDN, AHI1, AHR, AK5, AKAP12, AKAP6, AKAP7, AKT3, ALCAM, ANK1, ANKRD10, ANKRD18B, ANKRD29, ANKRD30B, ANKRD36, ANKRD36C, ANKRD44, ANKRD50, ANKRD55, ANO3, ANOS1, AP1S2, AQP4, ARAP2, ARGLU1, ARHGAP21, ARHGEF3, ARL4A, ARL4C, ARL6IP5, ARMCX4, ARNT2, ARPP19, ARPP21, ARX, ASTN2, ATCAY, ATP1A2, ATP1B1, ATP2A2, ATP2B1, ATP2B4, ATP6V0C, ATXN7L3B, AUTS2, B3GALT2, B3GAT1, B4GAT1, BAIAP2, BAIAP3, BAZ2B, BCAN, BCL11A, BDP1, BEX1, BEX3, BIRC3, BLM, BTAF1, BTBD3, BTG1, BTNL9, C6orf62, CA10, CA11, CA2, CABP1, CACNA1A, CACNA1G, CACNA2D1, CACNA2D2, CACNA2D3, CADPS, CADPS2, CALB1, CALB2, CALCOCO2, CALN1, CALY, CAMK2N2, CAMK4, CAMKK2, CAMTA1, CAPN3, CBLN2, CBR1, CCDC136, CCDC144A, CCDC171, CCDC85A, CCK, CCN2, CCNI, CD164, CDC40, CDH10, CDH13, CDH7, CDH8, CDH9, CDK17, CDK5RAP2, CDS2, CELF2, CES4A, CFAP44, CHD4, CHKA, CHL1, CHML, CHN1, CLCN3, CLK4, CLSTN1, CMYA5, CNGB1, CNKSR2, CNTNAP2, CNTNAP4, COBL, COL11A1, COL12A1, COL16A1, COL19A1, COL21A1, COL24A1, COL25A1, COL5A2, COL5A3, COL7A1, CORT, CPNE4, CPNE9, CRB1, CRH, CRHBP, CRIM1, CRIP2, CRYBG3, CRYM, CSGALNACT1, CSMD1, CSMD3, CTBP2, CXCL14, CYP26A1, CYTH3, DAPK1, DBI, DCAF6, DCN, DGKB, DIAPH2, DIRAS2, DIRAS3, DKK2, DLG1, DLX1, DNAH6, DNAH7, DNM3, DOCK10, DOCK11, DOCK4, DPP10, DPY19L1, DPYD, DRC11, DSCAM, DST, DYNC1I2, DYNC2I1, ELAVL2, ELFN1, ELMO1, ENC1, EPB41L1, EPHA3, EPHA4, EPHA5, EPHB6, EPN2, ERC1, ERC2, ERO1B, ETV1, EXOC4, FABP7, FAM107A, FAM110B, FAM13A, FAM89A, FAR1, FARP1, FAT3, FBN2, FBXW7, FGF13, FGFR1, FGFR1OP2, FILIP1, FLT3, FMNL2, FNBP1L, FNDC9, FOXP1, FSTL5, FTH1, FUT9, FXYD6, GABBR2, GABRA1, GABRA3, GABRA5, GABRB1, GABRB3, GABRG1, GAD1, GAD2, GARNL3, GATM, GGCT, GIT2, GLG1, GLIPR1, GLS, GNAL, GNAS, GNG2, GNG3, GNG4, GOLGA8A, GPBP1, GPI, GPM6A, GPM6B, GPRASP1, GRAMD1C, GRAMD2B, GRHL1, GRIA1, GRIA2, GRIA3, GRIA4, GRID2, GRIK1, GRIK2, GRIK3, GRIN2A, GRIN3A, GRIP1, GRIP2, GRM1, GRM3, GSE1, GSN, GUCY1A2, GUCY1B1, GUK1, HAPLN1, HERPUD2, HHATL, HLF, HMGN3, HOMER1, HOPX, HPCAL1, HS3ST4, HS6ST3, HTR2A, ID2, IFT80, IGF1, IGFBP5, INPP4B, INPP5F, INTS10, IPCEF1, IQSEC1, IRAG2, ISOC1, ITFG1, ITGA1, ITGB8, ITM2B, ITM2C, ITPR2, JMJD1C, KALRN, KBTBD11, KCNA3, KCNA6, KCNAB3, KCNC1, KCNC2, KCND2, KCNH7, KCNIP1, KCNK1, KCNMB2, KCNN3, KCNT1, KCNT2, KCNV1, KDM5A, KHDRBS2, KIAA0930, KIAA1217, KIAA1549L, KIF26B, KIT, KITLG, KIZ, KLF12, KLF5, KLHL2, KLHL5, KNOP1, KPNA1, LAMB1, LAMP5, LCORL, LDB2, LGI4, LGMN, LHFPL6, LHX6, LIFR, LIMCH1, LIPA, LMF1, LMO3, LMO4, LMO7, LRATD1, LRP8, LRRC4C, LRRIQ1, LRRTM2, LSAMP, LUZP2, MACF1, MACIR, MAF, MAFB, MAGED1, MAGI1, MAGI2, MAGI3, MAL2, MAN2A1, MAP1LC3A, MAP4K4, MAP7D1, MAST3, MAT2A, MBNL2, MBOAT2, MBP, MCUB, MEIS2, MEIS3, MGLL, MGST1, MID1, MINAR1, MIS18BP1, MKLN1, MLIP, MME, MMP16, MNS1, MPPED1, MRPL41, MRTFB, MSMO1, MT3, MYH10, MYO10, MYO16, MYO5B, MYO5C, MYO6, MYSM1, NAALAD2, NAB1, NAP1L3, NAP1L5, NAPEPLD, NCAN, NCKAP5, NCOA2, NDFIP1, NDFIP2, NDN, NDRG4, NECAB1, NECAB2, NEDD4L, NEFL, NEFM, NEK3, NELL2, NETO1, NETO2, NEUROD6, NFASC, NFIA, NFIB, NFIX, NGEF, NGRN, NIN, NIPAL2, NIPAL3, NMU, NOS1, NPAS2, NPAS3, NPTX1, NPY, NPY1R, NRBP2, NRCAM, NRGN, NRIP3, NRSN1, NRXN1, NRXN3, NSG1, NSG2, NTN4, NTNG1, NTRK2, NTRK3, NUB1, NXPH1, NXPH2, NYAP2, OBSL1, OCIAD2, OLFM1, OLFM3, OPHN1, OTOGL, OXR1, P2RX7, P2RY12, P2RY13, PAG1, PAK1, PALLD, PAM, PAWR, PCDH11X, PCDH19, PCDH20, PCDH8, PCDH9, PCLO, PCP4, PCP4L1, PCSK1, PDE1C, PDE4D, PDE8B, PDIA2, PDP1, PDZD2, PEAK1, PEG3, PELI1, PENK, PEX5L, PGAP4, PGRMC1, PHACTR1, PHACTR2, PHF20L1, PHLDB2, PIEZO2, PIK3R1, PIP5K1B, PITPNC1, PLCH1, PLEKHH2, PLK2, PLOD2, PLP1, PLXDC2, PLXNA4, PLXNC1, PNMA2, PNMA8A, PNOC, POU6F2, PPFIA2, PPM1K, PPP1R12A, PPP2CB, PPP3R2, PRKAG2, PRKCA, PRKCB, PRKCG, PRKG2, PRKX, PRNP, PROM1, PROX1, PRUNE2, PSD3, PSRC1, PTER, PTGDS, PTHLH, PTK2, PTPN13, PTPRD, PTPRK, PTPRM, PTPRN2, PTPRT, PUM3, PYGO1, QPCT, R3HDM1, RAB3B, RAB3C, RAB3IP, RANBP17, RAP1GAP, RAP1GDS1, RASAL1, RASGRF2, RASGRP1, RAVER2, RBFOX1, RBM25, RBMS3, RBP4, RCAN2, RELCH, REV3L, RFX3, RGCC, RGMB, RGS12, RNASET2, RND3, RNF13, RNF144A, RNF150, RNF152, RNF157, RNF213, ROBO1, ROBO2, ROCK2, RPH3A, RPS6KA5, RSPO2, RSPO3, RSRP1, RTN3, RUNX1T1, RXFP1, RYR1, RYR3, S100B, SAMD5, SARAF, SATB1, SATB2, SCAMP1, SCAMP5, SCARA5, SCD, SCG5, SCN1A, SCN9A, SCPEP1, SEC14L2, SEC14L5, SEC24D, SEMA3C, SEMA3E, SEMA5A, SEMA5B, SEMA6A, SERPINE2, SERTM1, SEZ6L, SEZ6L2, SGK1, SH3GL2, SHANK2, SHISA6, SHISA9, SIDT1, SLC12A2, SLC12A5, SLC15A2, SLC17A7, SLC18B1, SLC1A1, SLC1A3, SLC20A1, SLC22A17, SLC24A2, SLC24A3, SLC24A4, SLC39A10, SLC44A1, SLC47A1, SLC4A4, SLC5A3, SLC8A1, SLC9A2, SLC9A7, SLIT1, SLIT3, SLITRK3, SMAD3, SMG1, SMIM43, SNCA, SNTB2, SORCS1, SORCS3, SORL1, SORT1, SOX6, SPARCL1, SPATS2L, SPECC1, SPINT2, SPOCK2, SPOCK3, SPTAN1, SRRM4, SRSF5, SST, SSTR2, ST6GAL2, ST6GALNAC5, ST8SIA4, STARD13, STMN3, STX1A, STXBP5L, STXBP6, SULF1, SUSD4, SV2A, SV2B, SYNE1, SYNGR3, SYNJ2, SYNPO2, SYNPR, SYT1, SYT11, SYT17, SYT7, SYTL2, SYTL5, TAC1, TAC3, TACC1, TAFA1, TANC1, TAOK3, TBC1D1, TBL1XR1, TCF4, TENM1, TENM2, TENM3, TESPA1, TF, THSD7A, TIAM1, TIMP2, TLE2, TM6SF1, TMCC3, TMEFF2, TMEM130, TMEM144, TMEM205, TMEM232, TMEM255A, TMEM35A, TMEM47, TMEM59L, TMEM91, TMSB10, TMSB4X, TMTC1, TMX3, TOMM20, TOX2, TPD52L1, TRAF5, TRB, TRHDE, TRIB2, TRIM22, TRIM36, TRIM67, TRMT9B, TSC22D1, TSHZ2, TSPAN2, TSPAN7, TSPYL2, TSPYL4, TTYH1, TUBB2A, TYRO3, UBASH3B, UGGT2, ULK3, UNC13B, UPP1, USP11, UTRN, VAT1L, VAV2, VCF1, VGF, VIPR1, VPS13A, VPS41, VSTM2A, VSTM2B, VSTM2L, VWA3A, VWC2L, WASF3, WLS, XKR4, YPEL3, YWHAG, ZBBX, ZBTB18, ZDHHC21, ZDHHC23, ZFHX3, ZFYVE21, ZMAT1, ZNF385D, ZNF608, ZNF704

Column: 40246_2021_368_MOESM3_ESM.xlsx-DE-ACC-Unnamed_4
Caption: We have used single-cell RNAseq data from **3**  Additional file 3. Supplementary Tables - 4, 10, 13, 14, 17, 18, 19
Genes (955): AAK1, AASS, ABAT, ABLIM1, ABTB3, ACAP3, ACSL3, ACSL6, ACTC1, ACTN1, ACTN2, ACYP1, ADAMTS19, ADARB1, ADARB2, ADCY1, ADCY8, ADCYAP1R1, ADGRG1, ADGRL2, ADGRV1, ADTRP, AFAP1, AGAP2, AGL, AHI1, AHNAK2, AK5, AKAIN1, AKAP1, AKAP13, AKAP5, ALDH1L2, ALDH5A1, ALDOC, ANK1, ANKRD30B, ANKRD36, ANKRD36B, ANKRD50, ANKRD6, ANKS1A, ANO3, ANO4, AP3M2, APLP1, APOD, AQP4, ARAP2, ARGLU1, ARHGAP12, ARHGAP20, ARHGAP21, ARHGEF12, ARHGEF28, ARID5B, ARL4A, ARL4C, ARL6IP5, ARMCX3, ARMCX4, ARNT2, ARPP19, ARPP21, ARV1, ARX, ASNS, ASPM, ASS1, ASXL3, ATAD1, ATP1A1, ATP1A3, ATP1B1, ATP2B4, ATP5F1A, ATP5F1B, ATP5F1C, ATP5MC1, ATP5MC3, ATP5PB, ATP5PF, ATP5PO, ATP6V1A, ATP6V1F, ATRNL1, AUH, B3GALT2, B4GALT6, BACH1, BAIAP2, BASP1, BAZ2B, BCAT1, BDP1, BEND6, BPTF, BTAF1, BTNL9, C14orf132, C2orf80, C6orf62, C8orf34, C9orf72, CA10, CA11, CABP1, CACNA1E, CACNA2D1, CACNA2D2, CACNA2D3, CACNB2, CACNG3, CACNG8, CADPS, CADPS2, CALB2, CALD1, CALY, CAMK2A, CAMK4, CAMKV, CAMTA1, CAPS2, CARMIL1, CBLN2, CBLN4, CCDC112, CCDC136, CCDC144A, CCDC171, CCDC186, CCDC85A, CCDC91, CCK, CCN2, CCNB1IP1, CCNI, CCPG1, CCT2, CDC40, CDC42, CDC42EP3, CDCA7, CDH10, CDH18, CDH2, CDH7, CDH8, CDH9, CDK17, CDK5RAP2, CDS1, CELF2, CEMIP, CEP162, CES4A, CFAP44, CFLAR, CHD3, CHN1, CHN2, CHRD, CHRM3, CHST1, CHST15, CISD1, CKMT1B, CLEC16A, CLIP4, CLK4, CLTC, CLVS2, CMYA5, CNGB1, CNKSR2, CNNM1, CNR1, CNTN3, CNTNAP2, CNTNAP3, CNTNAP4, CNTNAP5, COBL, COL11A1, COL16A1, COL21A1, COL24A1, COL5A2, COL5A3, CORO6, CORT, COX5A, COXFA4, CPE, CPLX1, CPLX2, CPNE4, CPNE5, CPNE9, CRACDL, CRBN, CREG2, CRHBP, CRIM1, CRIP2, CRTAC1, CRYBG3, CRYM, CSAD, CSGALNACT1, CST3, CTBP2, CTNNA2, CTSL, CXCL14, CYC1, CYCS, DAB2, DCAF6, DCX, DDIT3, DDRGK1, DECR1, DEK, DENND11, DENND1B, DGKB, DGKD, DGKE, DGKH, DHCR24, DHRS7, DIAPH2, DIRAS2, DIXDC1, DKK1, DLD, DMD, DNAH14, DNAH6, DNAH7, DNAJC21, DNM1, DNM3, DOCK11, DOCK4, DPP10, DPY19L1, DPYD, DPYSL3, DRC11, DRP2, DSCAM, DYNC1LI1, DYNLL1, DYNLT3, DYNLT5, ECM1, EFHC1, EFHD2, EFR3A, EIF2B5, ELAVL2, ELMO1, ENC1, ENO2, ENTPD3, EOGT, EPB41L1, EPB41L2, EPHA4, EPHA5, EPHX2, EPN2, EPRS1, ERBB4, ESRRG, ETFDH, EXOC6, EXTL2, FABP7, FADS3, FAHD2B, FAM107A, FAM171A1, FAM171B, FAM3C, FAM78B, FANCL, FAR2, FAT3, FBXW7, FEZ2, FGF12, FGF9, FGFR1OP2, FKBP1B, FLRT2, FLRT3, FLT3, FMNL2, FNBP1L, FNDC5, FOXP1, FRMD5, FSTL5, FTH1, FXYD7, GABRA1, GABRA2, GABRA3, GABRA4, GABRA5, GABRB2, GABRB3, GABRD, GAD1, GAD2, GAP43, GAPDH, GAS2, GAS7, GATM, GDA, GDPD5, GGCT, GGH, GHITM, GLCE, GLIPR1, GLRB, GNAL, GNAS, GOLIM4, GOT1, GPLD1, GPM6A, GPM6B, GPR176, GPR22, GPR83, GPRASP1, GRAMD1C, GRAMD2B, GRB14, GREB1, GRIA2, GRIA4, GRID2, GRIN2A, GRIP1, GRIP2, GRK3, GRM1, GRM3, GRM7, GSAP, GSTA4, GSTK1, GUCY1A1, GUCY1B1, H2AZ1, HAPLN4, HAUS7, HCN1, HERC3, HGF, HHATL, HIGD1A, HIP1R, HIVEP1, HLA-B, HLF, HMGB1, HMGB2, HMGN3, HOOK2, HOPX, HPCAL1, HRH2, HSF2, HSP90AA1, HSP90AB1, HSPA4L, HSPA8, HSPB3, HSPD1, HTR2A, HUNK, ICA1, ID2, IDH3A, IFT80, IGF1, IGFBP5, IGK, IGL, IL1RAPL1, ILDR2, INA, INPP5F, INPP5J, INTU, IPCEF1, IQGAP1, IQGAP2, IRAG2, ISCU, ITGB8, ITPR1, ITPRID2, JAK1, KALRN, KCNA2, KCNA3, KCNAB1, KCNAB3, KCNC1, KCNC2, KCND2, KCNIP2, KCNJ3, KCNK1, KCNMB2, KCNN3, KCNQ3, KCNS3, KCNT2, KCNV1, KCTD15, KCTD4, KDM5A, KHDRBS3, KIAA0930, KIAA1217, KIF21B, KIF26B, KIT, KLF12, KLHDC2, KLHL2, KLHL5, KRT222, LAMP5, LANCL1, LAPTM4B, LBH, LDHA, LDHB, LGI1, LGI2, LGI4, LGMN, LHX6, LINGO1, LINGO2, LMF1, LMO3, LMO4, LMO7, LPCAT4, LRP1B, LRP8, LRRC49, LRRC4C, LRRC7, LRRC8B, LRRFIP1, LRRIQ1, LRRN3, LUZP1, LYPD6, MAGEH1, MAGI1, MAGI3, MAL2, MAN1A1, MAN1A2, MANBA, MAOB, MAP1A, MAP1LC3B, MAP3K5, MAP4K4, MAP6, MAP7D1, MAP9, MAPK11, MARCKS, MARK1, MAST3, MAT2A, MBNL2, MBOAT2, MDH1, ME1, MED12L, MEF2C, MEIS2, MEIS3, MEPE, METAP2, METTL22, MGAT4C, MGLL, MGST1, MGST3, MINAR1, MIS18BP1, MLIP, MMD, MMP17, MNS1, MOBP, MPC1, MPV17, MRAP2, MRPS22, MRRF, MRTFB, MSMO1, MSRA, MTMR4, MTMR6, MTSS1, MTUS1, MYL6, MYO10, MYO16, MYO1B, MYO5B, MYO5C, NAP1L2, NAP1L5, NARS1, NCAM1, NCAM2, NCAN, NCEH1, NCOA2, NDFIP2, NDN, NDRG1, NDRG4, NDST3, NDUFA12, NDUFA6, NDUFA8, NDUFB5, NDUFB8, NDUFS1, NDUFS2, NDUFS4, NDUFV2, NECAB1, NECAB2, NEDD4L, NEFH, NELL1, NELL2, NEUROD6, NFIA, NFIB, NFIX, NGEF, NHS, NIPAL2, NIPAL3, NKAIN2, NNAT, NNT, NOS1AP, NOVA1, NPAS2, NPPC, NPTX1, NPTX2, NPTXR, NPY1R, NR2C1, NRBP2, NRCAM, NRGN, NRP1, NRXN1, NSF, NSG1, NTN4, NTNG1, NTRK2, NUMB, NXPH1, NYAP2, OAT, OLFM1, OLFM3, OPHN1, OPN5, OPRM1, OPTN, ORMDL1, OSBPL3, OSBPL6, OSTN, OTOGL, OXR1, P2RX7, PAIP2, PAK1, PALLD, PAM, PANX1, PAWR, PCDH19, PCDH20, PCDH9, PCGF5, PCP4, PCSK1, PCSK2, PDE1A, PDE2A, PDE4B, PDGFRB, PDHA1, PDP1, PDZD2, PDZRN4, PEAK1, PEG10, PEG3, PELI1, PEX3, PEX5L, PFKL, PFKM, PFKP, PGAP4, PGK1, PGM2L1, PHACTR1, PIK3R1, PIP4P2, PKD2, PKIB, PKM, PLCE1, PLCXD3, PLEKHA6, PLEKHB1, PLK2, PLOD2, PLP1, PLPP5, PLXDC2, PLXNA2, PLXNA4, PLXNC1, PNKD, PNOC, POSTN, POU2F1, PPA1, PPARGC1A, PPFIA2, PPFIBP1, PPIP5K2, PPM1E, PPM1K, PPP1R12A, PPP1R21, PPP3CA, PPT1, PRDM1, PRDX2, PRKAR2B, PRKCB, PRKCE, PRKG1, PROX1, PRPSAP1, PRUNE2, PSD3, PSMD12, PSRC1, PTCHD1, PTCHD4, PTER, PTK2B, PTPRB, PTPRD, PTPRE, PTPRF, PTPRK, PTPRM, PTPRO, PTPRR, PTPRS, PTPRT, PTPRZ1, PUS7L, PVALB, PXDN, QPCT, R3HDM1, RAB24, RAB31, RAB3B, RAB3GAP2, RAB3IP, RAB40B, RALYL, RANBP6, RAP1GAP, RASAL1, RASGRF2, RASGRP1, RASL10A, RASSF8, RAVER2, RBM18, RBM25, RBMS3, RCAN2, REEP5, RELN, RGCC, RGS12, RGS4, RGS5, RGS6, RHOBTB3, RIMBP2, RIMS2, RND3, RNF144B, RNF180, RNF213, ROBO2, RPP25, RPS12, RPS6KA5, RSPO2, RUBCN, RUNX2, RUSC1, RXFP1, RYR2, RYR3, S100B, SACM1L, SACS, SAMD5, SAT1, SATB1, SATB2, SCAMP5, SCD, SCML1, SCN1A, SCN3A, SCN3B, SCPEP1, SDHA, SDHB, SEC14L5, SEC24D, SELENOM, SEMA3A, SEMA3C, SEMA3E, SEMA4A, SEMA4D, SEMA5B, SEMA6A, SERPINE2, SERPINI1, SETD7, SEZ6L, SH3GL3, SHISA9, SIDT1, SIKE1, SLC12A2, SLC17A7, SLC1A2, SLC1A3, SLC24A2, SLC24A4, SLC25A12, SLC25A29, SLC25A3, SLC25A4, SLC25A5, SLC26A4, SLC29A1, SLC38A1, SLC39A10, SLC44A5, SLC47A1, SLC4A10, SLC4A7, SLC4A8, SLC5A3, SLC60A1, SLC6A1, SLC8A1, SLC8A2, SLC9A9, SLIT2, SLITRK2, SMAD3, SNCA, SNCG, SNTB2, SNX32, SORCS1, SORCS3, SOX6, SPARC, SPARCL1, SPATA13, SPEF2, SPINT2, SPOCK3, SRGAP3, SRRM1, SRRM4, SRSF1, SRSF7, SSTR1, ST8SIA1, ST8SIA4, STARD13, STS, STX1A, STXBP6, SUCLA2, SULF1, SULT4A1, SV2A, SV2B, SYNE1, SYNJ2, SYNPR, SYT13, SYT7, SYTL2, TAC1, TAFA1, TAFA2, TAOK3, TARBP1, TBC1D30, TBC1D4, TBC1D9, TCEAL7, TCF4, TCF7L2, TCIM, TENM1, TENM3, TESPA1, TEX2, THRB, TIAM1, TIMM17A, TIMM21, TIMP2, TLE2, TLE4, TLK1, TM2D3, TM6SF1, TMEFF2, TMEM132C, TMEM14A, TMEM178A, TMEM230, TMEM35A, TMEM47, TMEM50B, TMSB10, TMTC1, TMX2, TMX3, TNFRSF25, TNPO1, TPD52L1, TRIB2, TRIM22, TRIM36, TRMT11, TRPC4, TSC22D1, TSHZ2, TTBK2, TTC39B, TTN, TTYH1, TUBA1B, TUBE1, TYRO3, UBA3, UBASH3B, UBR5, UGP2, UNC13B, UNC13C, UNC5D, UPP1, UQCRB, UQCRC1, UQCRC2, UQCRH, USP44, VAMP1, VAMP2, VDAC2, VDAC3, VEGFB, VIPR1, VPS13A, VSTM2A, VSTM2B, VWA3A, VWC2, WASF1, WASF3, WDFY2, WDR17, WIF1, WLS, WNT16, XKR4, XYLT1, YEATS2, YWHAZ, ZBTB18, ZDHHC13, ZDHHC23, ZFHX3, ZFYVE21, ZMAT1, ZMAT4, ZNF365, ZNF385D, ZNF441, ZNF528, ZNF536, ZNF577, ZNF706, ZNF804A, ZNF841

Column: 40246_2021_368_MOESM3_ESM.xlsx-DE-ACC-Unnamed_5
Caption: We have used single-cell RNAseq data from **3**  Additional file 3. Supplementary Tables - 4, 10, 13, 14, 17, 18, 19
Genes (984): AACS, AASDHPPT, ABAT, ABHD12, ABHD14A, ABI3BP, ABRACL, ABTB3, ACHE, ACSL3, ACTN2, ADAM33, ADAMTS6, ADARB2, ADCY1, ADCYAP1R1, ADGRB2, ADGRV1, ADRA1A, ADRA1B, AFAP1, AGBL4, AGFG1, AGTPBP1, AKAP13, AKR1B1, ALDOA, ALDOC, ALMS1, AMIGO1, AMPD2, ANKH, ANKRD10, ANKRD11, ANKRD12, ANKRD18A, ANKRD29, ANKRD36, ANKRD36B, ANKRD36C, ANO3, ANO4, AP1S2, APLP1, APLP2, APMAP, APOD, APP, AQP4, ARAP2, ARF4, ARGLU1, ARHGAP21, ARHGAP28, ARHGAP32, ARHGAP5, ARL4C, ARL6IP1, ARL6IP5, ARNT2, ARPP19, ARPP21, ASIC1, ASIC4, ASPH, ASS1, ASXL3, ATCAY, ATM, ATP13A2, ATP1A1, ATP1A2, ATP1A3, ATP1B1, ATP1B2, ATP1B3, ATP2A2, ATP2B4, ATP5F1A, ATP5F1B, ATP6AP1, ATP6AP2, ATP6V0B, ATP6V0C, ATP6V0E2, ATP6V1A, ATP6V1G1, ATRX, B3GALNT1, B3GAT1, B4GALT6, B4GAT1, BAIAP2, BANF1, BCAT1, BCL11A, BDP1, BEX3, BEX4, BIRC6, BMERB1, BRINP2, BRINP3, BSG, BTBD3, BTG1, BTNL9, C1orf115, C8orf34, CA11, CABP1, CACNA1A, CACNA2D1, CACNB4, CADM1, CADM2, CADPS, CADPS2, CALB1, CALB2, CALCOCO2, CALN1, CALR, CALY, CAMK1D, CAMK2G, CAMKK2, CAMTA1, CANX, CAPRIN2, CASD1, CAST, CBLN1, CBLN4, CCAR1, CCDC14, CCDC146, CCDC152, CCDC171, CCDC184, CCDC191, CCDC30, CCK, CCN2, CCNB1IP1, CCND2, CCNG2, CCNH, CCNI, CCSER2, CD163L1, CD200, CD59, CD63, CD99L2, CDC40, CDC42, CDC42EP3, CDH12, CDH13, CDH18, CDHR1, CDIPT, CDK17, CDS2, CELF2, CEP112, CEP126, CEP152, CEP162, CEP290, CEP295, CEP63, CFAP46, CFAP97, CHD5, CHD7, CHGB, CHKA, CHL1, CHN1, CHRM1, CHRM3, CHRNA2, CHST15, CISD2, CIT, CLCN3, CLK4, CLSTN1, CLU, CNGB1, CNIH1, CNR1, CNTN1, CNTN4, CNTNAP2, CNTNAP4, COCH, COL16A1, COL21A1, COL24A1, COL5A2, COL5A3, COL6A1, CORO1C, CPE, CPLANE1, CPLX2, CPNE2, CPNE4, CPNE5, CRACD, CRACDL, CREB5, CRH, CRIM1, CRTAC1, CRYBG3, CRYM, CSAD, CSRNP3, CTNNA2, CTNNAL1, CTNND2, CTSD, CTSF, CUTA, CXADR, CXCL12, CXCL14, CYFIP2, DCAF6, DCX, DDX10, DGKH, DGKI, DGKZ, DHRS7, DHX9, DIRAS3, DKK3, DLG1, DLGAP1, DLGAP2, DLX1, DLX5, DLX6, DMD, DNAAF11, DNAH6, DNAH7, DNAJB6, DNAJC10, DNER, DNM3, DOCK10, DOCK4, DPP10, DPP6, DPY19L1, DPYD, DPYSL3, DRC11, DRP2, DSEL, DST, DTD1, DTNA, DYNC1I2, DYNC2I1, EBPL, ECE2, ECPAS, EDIL3, EEF1A1, EIF1AX, EIF1B, EIF4A2, ELL2, ELMO1, EMID1, ENTPD3, EPB41L2, EPHB6, EPHX2, ERBB4, ERC2, EREG, ERICH3, ERO1B, ERP29, ETS2, ETV1, EXOC4, FABP5, FABP7, FAIM2, FAM133A, FAM13A, FAM13C, FAM171B, FAM234B, FAM3C, FARP1, FASTKD1, FAT4, FBXW7, FGF14, FGFR1OP2, FIGN, FMN1, FMNL2, FOXN3, FOXP1, FRMPD4, FTH1, FXYD6, G3BP2, GAB1, GABARAPL2, GABBR1, GABBR2, GABRA1, GABRA5, GABRB1, GABRB2, GABRD, GABRG2, GAD1, GALNT13, GALNT17, GAP43, GAPDH, GATM, GCNT2, GET1, GGCT, GGH, GLG1, GLRA2, GLS, GLUD1, GNAI1, GNAL, GNAS, GOLGA4, GOLGA8A, GOLGB1, GPATCH2, GPATCH8, GPC6, GPM6A, GPM6B, GPR137C, GPR149, GPX4, GRAMD1C, GRAMD2B, GRIA2, GRIA3, GRIK2, GRIK3, GRIN2B, GRM3, GRM5, GRM7, GSAP, GSDME, GSTM3, GUCY1A1, GUCY1A2, GUK1, H3-3B, HACD3, HACE1, HAP1, HBS1L, HDAC1, HDAC9, HHATL, HIP1R, HIPK2, HIVEP1, HLA-A, HLF, HMGB3, HMGN2, HNRNPA1, HNRNPU, HOMER1, HPSE, HRH3, HSBP1, HSP90AA1, HSP90AB1, HSP90B1, HSPA13, HSPA5, HSPA8, HTATSF1, HTR2A, HTR2C, HTR5A, HTRA1, ICA1, ID2, IGF1, IGFBP5, IGL, IGSF3, INPP4A, INPP5F, IPCEF1, IQGAP1, IQGAP2, IRAG2, IRS1, ITFG1, ITGB8, ITM2B, ITPR1, ITPR2, KAT2A, KBTBD6, KCNA1, KCNF1, KCNH3, KCNIP1, KCNIP2, KCNJ2, KCNJ3, KCNMB2, KCNMB4, KCNT2, KCNV1, KCTD12, KCTD13, KCTD16, KDM5A, KHDRBS3, KIAA0930, KIDINS220, KIF1A, KIF5C, KIT, KITLG, KIZ, KLHL2, KLHL42, KMO, KMT2C, KRTCAP2, L3MBTL4, LAMA3, LAMB1, LAMP5, LANCL1, LAPTM4B, LDB2, LDHA, LGALS3BP, LGI2, LGI4, LHX6, LIMCH1, LIN7A, LMBRD1, LMF1, LMO3, LMO4, LMO7, LNP1, LRATD1, LRPAP1, LRRC2, LRRC39, LRRIQ1, LRRK2, LRRN3, LSAMP, LUC7L3, LUZP1, LY6H, LYPD6, LYPD6B, MACF1, MAGED1, MAGI2, MAN1A2, MAN2A1, MAP1B, MAP1LC3B, MAP3K5, MAPK10, MAPK4, MARCKSL1, MAST3, MAST4, MATR3, MBNL2, MED12L, MEF2A, MEIS2, MGAT4C, MGST1, MICAL2, MINDY2, MIS18BP1, MLIP, MMP16, MNAT1, MOBP, MPHOSPH8, MRPL42, MRPS6, MRTFB, MSRA, MT3, MTSS1, MTUS1, MYDGF, MYH10, MYO16, MYO6, MYSM1, N4BP2, N4BP2L2, NAGPA, NAP1L3, NAP1L5, NAPEPLD, NAV3, NBN, NCALD, NCOA7, NCR3LG1, NDFIP1, NDFIP2, NDN, NDRG3, NECTIN3, NEFL, NEFM, NELL1, NETO1, NETO2, NEUROD6, NFIB, NGEF, NGRN, NHS, NIN, NIT2, NKAIN2, NMNAT2, NNAT, NOS1AP, NPAS3, NPR3, NPTN, NPTX1, NPTXR, NR2E1, NR2F1, NR2F2, NR3C2, NRBP2, NRCAM, NREP, NRGN, NRIP1, NRXN1, NRXN3, NSG1, NSG2, NTM, NWD2, NXPH1, OBSL1, OCIAD1, OLFM1, OLFM2, OPCML, OPRK1, OPTN, OSBPL1A, OTOGL, P2RX7, PAIP2, PAK1, PAM, PARD3, PARM1, PAWR, PCBD1, PCDH10, PCDH11X, PCDH18, PCDH19, PCDH8, PCDH9, PCLO, PCNT, PCNX2, PCSK1, PCSK1N, PCSK2, PCYOX1, PDE1A, PDE3A, PDE4D, PDIA3, PDZD2, PDZRN4, PEA15, PEAK1, PEG10, PEG3, PEMT, PEX5L, PFKFB3, PGAP4, PGRMC1, PHACTR1, PHACTR2, PHLDB2, PITPNC1, PKIB, PKP2, PLCE1, PLCH1, PLD3, PLD5, PLEKHA1, PLEKHA6, PLEKHH2, PLP1, PLPP4, PLPPR1, PLPPR5, PLS1, PLS3, PLXDC1, PLXDC2, PLXNA1, PLXNA4, PNMA2, PNMA8A, PODXL2, POU6F2, PPFIA2, PPFIBP1, PPIB, PPM1E, PPM1H, PPP1R12A, PPP2R1A, PPP3CA, PPT1, PRAF2, PRDM2, PREPL, PRKAG2, PRKAR1A, PRKCA, PRKCB, PRNP, PROS1, PROX1, PRRC2C, PSAP, PSD3, PTCHD1, PTGFR, PTH2R, PTHLH, PTK2, PTK2B, PTPRB, PTPRE, PTPRK, PTPRN, PTPRN2, PTPRT, PUM3, QPCT, R3HDM1, R3HDM2, RAB18, RAB26, RAB2A, RABAC1, RALYL, RAMP1, RANBP17, RAP1GAP, RAPGEF5, RAPGEF6, RASAL1, RASAL2, RASD2, RASGRP1, RBFOX2, RBM25, RBM26, RBM33, RBM6, RBP4, RCN2, RDH11, REEP1, REEP3, REEP5, RERG, REV3L, RGCC, RGS12, RGS16, RGS2, RGS4, RHBDD2, RHOBTB1, RIMS2, RIPOR2, RND3, RNF213, RNPC3, ROBO1, ROBO2, ROCK1, RORA, RPH3A, RPL15, RPN1, RPS20, RPS6KA2, RSRP1, RTN1, RTN3, RTN4, RXFP1, RXRG, RYR2, SALL1, SANBR, SARAF, SASH1, SAT1, SATB1, SATB2, SCAMP1, SCAMP5, SCG2, SCG3, SCG5, SCN2A, SCN2B, SCPEP1, SCRG1, SEC14L2, SEC14L5, SEC24D, SEC62, SELENOK, SELENOM, SELENOT, SEMA3A, SEMA3E, SEMA5A, SERINC1, SERPINE2, SEZ6, SEZ6L, SEZ6L2, SFMBT2, SFRP1, SFSWAP, SFXN5, SH3GL2, SHISA6, SHISA8, SIPA1L1, SKA2, SKP1, SLC10A4, SLC12A5, SLC15A2, SLC17A7, SLC22A17, SLC22A3, SLC24A2, SLC24A3, SLC25A4, SLC26A4, SLC2A13, SLC32A1, SLC35B4, SLC35F1, SLC38A1, SLC39A6, SLC44A1, SLC6A1, SLC8A1, SLC9A2, SLC9A6, SLC9A7, SLF1, SLITRK4, SMAD3, SMARCA2, SMIM17, SMIM43, SMOC1, SNAP25, SNCA, SNRK, SNTB2, SNTG1, SNU13, SOBP, SOHLH1, SORBS1, SORBS2, SORCS3, SORL1, SORT1, SOX6, SP8, SPARCL1, SPATS2, SPATS2L, SPCS1, SPEF2, SPHKAP, SPINT2, SPOCK2, SPOCK3, SRP72, SRRM2, SRRM3, SRSF11, SSB, SSR3, SSR4, ST6GAL1, ST6GAL2, ST6GALNAC5, ST8SIA4, STARD9, STMN1, STX1A, STXBP5, STXBP5L, STXBP6, SULF1, SV2A, SV2B, SVEP1, SYN2, SYNGR3, SYNJ2, SYNPR, SYT11, SYT7, SYTL2, TAC3, TAF1D, TANC2, TCF4, TECR, TEK, TENM1, TERF2IP, TESPA1, TF, THSD7A, THSD7B, TIMP2, TJP1, TLE2, TLE4, TLK1, TLN2, TM2D3, TM6SF1, TM9SF2, TMBIM4, TMBIM6, TMED10, TMEM106B, TMEM127, TMEM130, TMEM145, TMEM147, TMEM14A, TMEM178A, TMEM35A, TMEM47, TMEM50B, TMEM59, TMEM9, TMEM9B, TMSB10, TMTC4, TMX4, TOP2B, TOX, TP53I11, TRAF5, TRB, TRIM22, TRIM24, TRIM9, TRMT9B, TRPS1, TSC22D1, TSPAN3, TSPAN7, TSPYL2, TTC14, TTLL7, TTN, TTYH1, TUSC3, TXNDC16, TYRO3, UBASH3B, UBN2, UGCG, ULK3, UNC13B, UNC80, USP11, USP13, USP22, USP53, UTRN, VDAC2, VDAC3, VGF, VIP, VIPR1, VOPP1, VPS13A, VPS41, VSTM2A, VSTM2B, VWA3A, VWC2, VWC2L, WASF1, WDR17, WDR19, WIF1, WLS, WNK1, WNK3, XYLT1, YJEFN3, YPEL3, ZBBX, ZBTB16, ZBTB20, ZC3H11A, ZC3H13, ZCCHC12, ZDHHC11, ZDHHC23, ZEB2, ZGRF1, ZMAT1, ZNF292, ZNF365, ZNF385B, ZNF385D, ZNF483, ZNF536, ZNF608, ZNF704, ZNF800, ZNF804A, ZNF827, ZXDC

Column: 40246_2021_368_MOESM3_ESM.xlsx-DE-ACC-Unnamed_6
Caption: We have used single-cell RNAseq data from **3**  Additional file 3. Supplementary Tables - 4, 10, 13, 14, 17, 18, 19
Genes (601): ABI2, ABLIM1, ABRACL, ABTB3, ACTN1, ACTN2, ACVR2A, ADARB2, ADCY1, ADD3, ADGRB3, ADGRL2, ADGRV1, ADRA2A, ADTRP, AGK, AGTPBP1, AK5, AKAP6, AKTIP, ALCAM, ANKRD18B, ANKRD33B, ANKRD36B, ANKRD62, AOPEP, AP1S2, AP3S1, APOD, ARGLU1, ARHGAP26, ARMH4, ARPP21, ARSJ, ASAP1, ASAP2, ASPHD2, ATF7IP2, ATG2B, ATL1, ATP1A2, ATP2B1, ATP2B4, ATP2C1, B3GALT2, BACH1, BAIAP2, BARD1, BBS7, BCAN, BCL11A, BEX2, BICD1, BMPER, BMPR2, BRINP2, BRINP3, BRK1, BTNL9, C12orf42, C12orf76, CA10, CACNA1E, CACNA2D3, CACNG3, CADM1, CADPS, CALB1, CALM1, CALM2, CAMK2D, CAMKV, CAP2, CAPN2, CBLN2, CBLN4, CCDC85A, CCK, CCN2, CD164, CD47, CD55, CD63, CDH10, CDH11, CDH12, CDH13, CDH18, CDH2, CDH24, CDH6, CDH9, CDKL2, CELF2, CEMIP2, CEP126, CES4A, CHCHD7, CHGA, CHN1, CMYA5, CNGB1, CNR1, CNTN5, CNTNAP2, CNTNAP5, COCH, COL12A1, COL19A1, COL24A1, COL5A3, COL6A1, COMMD2, COX5A, CPD, CPLX3, CREB5, CRH, CSAD, CSMD1, CSMD2, CSMD3, CSTF3, CTNNAL1, CXCL14, DACH1, DCBLD1, DCLK1, DCN, DDAH1, DENND11, DGKA, DGKG, DGKH, DGKI, DIAPH2, DIP2A, DIRAS2, DKK3, DLC1, DLGAP1, DLX1, DMD, DNAJC10, DNER, DOCK4, DOP1B, DPP10, DPP4, DPY19L1, DPYD, DYNLL1, EFHD2, EFR3A, EIF4A2, EMP2, ENPP4, EPHA3, EPHA5, EPHA7, ERBB4, ERC2, ERICH3, ETV1, FABP6, FABP7, FAM171B, FAM219B, FAT1, FBXL2, FGFR1, FGFR2, FHL1, FHL2, FIGN, FILIP1, FNBP1L, FOCAD, FOXP2, FRAS1, FRMD3, FRMD5, FSTL5, FUT9, FYRD1, FZD3, GABBR1, GABRA4, GABRA5, GABRB3, GABRG3, GAD1, GAD2, GARNL3, GASK1B, GATM, GDA, GDAP1, GFPT2, GLCE, GLIPR1, GLRA3, GLRB, GLS, GLUL, GMFB, GNAL, GNB4, GNG4, GOLGA7B, GOLT1B, GON7, GOPC, GPD2, GPM6A, GPR12, GPR158, GRAMD1C, GRIA2, GRIA3, GRIK1, GRIK3, GRIN2B, GRIP2, GRK3, GRM1, GRM5, GSAP, GSE1, GSKIP, GUCY1A1, GUCY1A2, GULP1, HAPLN1, HCRTR2, HIVEP2, HOPX, HPCAL1, HRH2, HS3ST4, HS6ST3, HSPB3, HSPH1, HTRA1, ID2, IGFBP5, IMPA1, INPP4B, IPCEF1, ITGB8, ITPR1, ITPR2, KALRN, KCNA3, KCNH5, KCNIP2, KCNJ6, KCNK2, KCNMA1, KCNMB4, KCTD15, KCTD16, KHDRBS3, KIAA1217, KIAA1549L, KIFAP3, KIT, KLHL2, KLHL32, KLHL5, KRT17, KTN1, LAMA4, LAMB1, LAMP5, LAPTM4B, LGMN, LHX6, LINGO2, LMBRD2, LMF1, LMO3, LMO7, LNPEP, LRAT, LRCH1, LRFN5, LRP12, LRP1B, LRP8, LRRC2, LRRN1, LRRTM2, LRRTM3, LSAMP, LUC7L3, LY6H, MAF, MAGI1, MAL2, MAN2A1, MAOB, MAP6, MAPK10, MBOAT2, MCTP1, MCTP2, MDFIC, MDGA2, MED23, MEIS2, MEIS3, MFAP3L, MGAT4C, MGST1, MIS18BP1, MLIP, MLLT11, MLXIPL, MMP16, MOSMO, MRAP2, MRPL39, MRTFB, MTURN, MYO16, MYO1B, MYOF, NAALAD2, NAB1, NAP1L1, NCAM2, NDFIP2, NDP, NDRG2, NECAB1, NECAB2, NEGR1, NELL2, NEXMIF, NFIA, NFIB, NGEF, NIPAL2, NIPSNAP3A, NKAIN2, NNAT, NOS1AP, NPAS3, NPFFR2, NPTX1, NPTXR, NPY1R, NR4A2, NRCAM, NREP, NRIP1, NRSN1, NRXN1, NTN4, NTNG1, NUDT10, NXPH1, NXPH2, OCA2, OLFM1, OLFM3, OLFML2B, OMG, OSBPL10, OSBPL3, OXCT1, OXR1, PAK1, PAK3, PAK5, PAM, PARP8, PAWR, PCDH11X, PCDH11Y, PCDH17, PCDH19, PCDH20, PCDH8, PCDH9, PCOLCE2, PCP4, PCSK5, PDE1A, PDE2A, PDE8B, PDP1, PEG3, PELI1, PGM2L1, PHLDB2, PIK3C2G, PIK3R4, PKDCC, PKP4, PLCH1, PLCXD3, PLEKHA1, PLK2, PLPPR4, PLXNA2, PLXNA4, PLXNB1, PNOC, POU6F2, PPM1L, PREX2, PRICKLE2, PRKAA1, PRKAG2, PRKCB, PRKCE, PROX1, PSD3, PTER, PTPN13, PTPRA, PTPRB, PTPRD, PTPRK, PTPRR, PTPRZ1, PXDN, QKI, RAB26, RAB3C, RALGPS2, RALYL, RAMP1, RAP1GAP, RAP1GAP2, RAP2A, RASA1, RASGRP1, RASL11B, REC8, RELN, RGS7, RICTOR, RIMS2, RND3, RNF112, RNF144A, RNF150, ROBO2, ROS1, RTTN, RXFP1, RYR3, SASH1, SATB2, SBF2, SCML1, SCN1A, SCN3B, SCN8A, SEC24D, SEL1L3, SEMA3A, SEMA3C, SEMA3D, SEMA3E, SEMA4A, SEMA6A, SEMA6D, SERPINB6, SEZ6L, SGIP1, SH3GL2, SIPA1L2, SKIC3, SLC12A2, SLC15A5, SLC17A7, SLC1A3, SLC24A2, SLC24A3, SLC24A4, SLC25A27, SLC26A4, SLC2A12, SLC2A3, SLC35F1, SLC4A8, SLC5A3, SLC66A3, SLC6A1, SLC8A1, SLF1, SLIT2, SLITRK1, SMAD2, SMC6, SNAP25, SNN, SNRNP25, SNTG1, SNX3, SOBP, SOCS2, SOHLH1, SORBS2, SORCS1, SOX2, SOX6, SPARC, SPCS3, SPHKAP, SPOCK1, SRGAP3, SRRM2, SRSF5, SST, ST6GALNAC5, ST8SIA1, STAMBPL1, STARD13, STMN1, STXBP5, STXBP5L, STXBP6, SULF1, SV2B, SYNE1, SYNPO2, SYNPR, TAFA1, TANC2, TARBP1, TBC1D1, TBC1D26, TBPL1, TBR1, TCF4, TCIM, TENM1, TENM3, TESPA1, TEX2, THSD7A, THUMPD2, THY1, TIMP2, TLE2, TLE4, TLN2, TMEFF2, TMEM14A, TMEM158, TMEM178A, TMEM196, TMEM47, TMSB10, TNIK, TNIP3, TOMM20, TRHDE, TRIM2, TRMT9B, TRPC1, TRPM3, TSHZ2, TSHZ3, TUBA1A, TUBA1B, TUBA4A, TUBB2A, TYRO3, TYW5, UBASH3B, UBE2QL1, UCHL1, ULK3, UNC13B, UNC5D, UST, UTRN, VIPR1, VPS41, VSTM2A, VWA2, VWA3A, VWA5A, VWC2L, WDR17, WIF1, WLS, XKR4, ZDHHC21, ZFHX3, ZFPM2, ZNF138, ZNF286A, ZNF536, ZNF608
